Paper: PMC11064262
Source: Rummagene, which extracts columns of genes from supplementary tables. Genes are given as human symbols even where the study used another organism, and not in the table's order.

Column: jcav15p3199.nxml-Table_2-Unnamed_0
Genes (15): CALB1, CBLN1, CBLN2, GLYATL1, GRM1, LRFN4, NLGN1, NRCAM, NRG1, PHGDH, RIMKLB, SYT4, UCN, VWC2, WNT3A
